Source: Rummagene, which extracts columns of genes from supplementary tables. Genes are given as human symbols even where the study used another organism, and not in the table's order.

Genes (6): TGFB2, IL1A, TIMP1, MMP3, MMP2, GAPDH
Column: srep38319.nxml--Gene
Caption: PCR system (Life Technologies) using primers for MMP2, MMP3, TIMP1, IL1α, TGFβ2 and GAPDH (**Table 1**)  qPCR primersMMP2MMP3TIMP1IL1ATGFB2GAPDH

Paper: PMC5141429
